Gene lists read by software from the paper's tables and supplementary files (Rummagene). Names were converted to human gene symbols, whatever the organism studied; row order is not kept.

Genes (7): ITGA2B CD8A PTPRC TFRC CD19 CD4 PECAM1
Column: ppat.1008170.s001.docx-0-Antibody
Caption: antibody (anti-CD16/32, clone 2.4G2, BD Biosciences), and subsequently stained with labelled antibodies (summarized in **S1 Table**)  Fluorescently labeled antibodies used.(DOCX)  Click here for additional data file

Paper: PMC7018099
